Paper: PMC11100730
Source: Rummagene, which extracts columns of genes from supplementary tables. Genes are given as human symbols even where the study used another organism, and not in the table's order.

Column: nihpp-2024.05.07.592966v1.nxml--Unnamed_0
Genes (23): TCEAL1 BRCA1 RAD51 EME1 POLD2 POLE4 TOP3A XRCC3 RAD54L TEX15 FAS RAD50 RAD54B RFC3 BRCA2 RAD51B PTTG1 BRIP1 ATM SSBP1 MCM7 MRE11 POLD4
